Source: Rummagene, which extracts columns of genes from supplementary tables. Genes are given as human symbols even where the study used another organism, and not in the table's order.

Genes (11): CD53, CEP44, CTSS, DPYD, ELOVL4, HINT1, MAEL, RHEBL1, S100A11, STRIP1, TMEM60
Column: IJG2014-708562.nxml--Gene_name
Caption: the high-marbled group and also upregulated with intramuscular fat content increases (P < 0.05) (**Table 3**)  Gene network and expression analysis of genes with large degree and BC. We selected 11 hub genes (6 genes with large degree and 5 with large BC) from the network topology analysis and confirmed gene expression for Hanwoo marbling using qRT-PCRLarge degreeHINT1KIAA1712TMEM60RHEBL1FAM40ALarge BCCD53DPYDELOVL4CTSS

Genes (9): CD53, CEP44, CTSS, DPYD, ELOVL4, HINT1, RHEBL1, STRIP1, TMEM60
Column: IJG2014-708562.nxml--Gene_network

Paper: PMC3929194
